Paper: PMC2983444
Source: Rummagene, which extracts columns of genes from supplementary tables. Genes are given as human symbols even where the study used another organism, and not in the table's order.

Column: scrt31.nxml--Unnamed_0
Caption: applied culture systems for chondrogenesis is pellet culture, alternatively termed aggregate or spheroid culture [8**2**]  Growth factors reported as full inducers (I) or promoters (P) of chondrogenic differentiation of human MSCs in pellet culture in vitroFactorTGFβ1TGFβ2TGFβ3BMP2BMP4BMP6BMP7IGF1
Genes (5): BMP2, BMP4, BMP6, BMP7, IGF1
